Gene lists read by software from the paper's tables and supplementary files (Rummagene). Names were converted to human gene symbols, whatever the organism studied; row order is not kept.

Genes (959): A2ML1, ABCB9, ABCC4, ABCC6, ABL2, ABR, ACO2, ACOT9, ACSBG1, ACTL9, ADAM29, ADAMDEC1, ADAMTS8, ADAMTSL1, ADAT2, ADCY2, ADGRL2, ADGRV1, ADRA1A, AFAP1, AFDN, AFG2A, AGBL1, AGK, AGPAT4, AKAP3, AKT1S1, ALDH1L2, ALG8, ALPK3, ALX1, AMMECR1, ANAPC10, ANAPC5, ANGEL2, ANKRD28, ANKRD44, AP1S2, AP3S2, AP4B1, APBB1IP, APH1A, APOBEC3C, AQP6, ARFGEF2, ARFIP1, ARHGAP1, ARHGAP19, ARHGAP26, ARHGEF12, ARL8A, ARMC2, ARSB, ATCAY, ATG2B, ATP1A3, ATP1B4, ATP6V1E1, AURKAIP1, AVPR1A, BAG2, BANK1, BBS1, BHMT2, BICD1, BIN3, BIRC5, BMP1, BNIP2, BOLA3, BSG, BTN3A2, C10orf71, C16orf78, C19orf44, C19orf47, C1orf52, C2orf15, C3orf70, C4orf33, C4orf46, C5orf24, CA11, CA5B, CABIN1, CALR, CAMKK1, CANX, CAP1, CARD11, CASKIN2, CASP6, CAST, CASZ1, CBL, CBLB, CBR4, CCDC14, CCDC198, CCDC32, CCDC57, CCDC69, CCDC88A, CCM2L, CCNB2, CCND1, CCNG2, CCNY, CCR9, CCRL2, CCT6B, CD22, CD44, CD47, CD6, CDC34, CDCP1, CDH3, CDHR1, CDK13, CDKAL1, CDY1, CEL, CEP250, CEP68, CEP89, CERCAM, CFAP221, CFAP251, CFAP43, CFAP61, CFAP91, CFAP97, CFH, CFLAR, CFTR, CHAC1, CHML, CHMP1B, CHMP5, CHRNA4, CIITA, CIMAP1A, CISD2, CIT, CKAP4, CKS1B, CLCN5, CLCNKA, CLCNKB, CLDN12, CLDN20, CLDN22, CLDN3, CLDN4, CMKLR2, CNOT1, CNOT7, CNPY3, CNRIP1, COL1A1, COL4A3, COL8A1, COLGALT1, COMMD7, CORT, CPM, CPQ, CPT1A, CPXM2, CRABP2, CRY2, CRYZL1, CSH1, CTSB, CTSO, CTXN3, CUL4A, CYB5B, CYBRD1, CYP1B1, CYP2B6, CYP2C9, CYP2U1, CYP39A1, CYP4F3, CYP4V2, DAB2IP, DARS1, DBT, DCAF8, DCBLD1, DCHS1, DCUN1D2, DDR1, DDRGK1, DDX11, DDX50, DEF6, DENND10, DES, DHX40, DIP2C, DIPK1B, DLG5, DLX5, DMRTC2, DNAH1, DNAH3, DNAJB8, DNAJC22, DNAJC6, DNAJC9, DNHD1, DOCK9, DPH3, DRC10, DRICH1, DROSHA, DSCAM, DSEL, DSG2, DSN1, DUS4L, DUSP19, DUSP4, DVL2, DYNC2I1, DYNLT3, DYSF, EBI3, ECEL1, ECPAS, EDARADD, EDN1, EEF1D, EEF2K, EEPD1, EFCAB6, EFHB, EIF2B5, EIF3F, EIF4E3, ELAVL4, ELL2, ELOVL3, ELOVL5, EME1, EML2, EML4, EMP1, EOLA1, EP400, EPB41L4B, EPHA7, EPOR, EPS8L1, EPYC, ERBB3, ESR2, EXOSC7, EXPH5, F11R, FAABTP, FADD, FADS1, FAM120A, FAM131A, FAM216A, FAM43B, FAN1, FARSB, FBN2, FBXL4, FBXO17, FBXO21, FBXO41, FBXW12, FCRL2, FDX1, FDX2, FFAR4, FGFR1, FHL2, FKBP14, FKTN, FLCN, FLI1, FLVCR2, FMO4, FNBP4, FNDC9, FOSL2, FOXS1, FPR3, FRMD4A, FRMD6, FST, FUT4, FUT7, GABBR2, GABRA5, GAL, GALNT1, GALNT15, GATA2, GATAD1, GCLC, GH1, GIMAP4, GIMAP8, GLIPR1L1, GLS, GMPR, GNA15, GNAQ, GNL3L, GNPTAB, GOLGA7, GOPC, GPAT2, GPC2, GPR161, GPT, GRIK5, GRIN3A, GSDMC, GSTA3, GSTCD, GTPBP6, GUCA1A, H3C6, H4C1, HARS1, HAUS5, HAVCR2, HAX1, HBA1, HCCS, HDDC2, HEBP2, HEG1, HELLS, HELZ, HFE, HHLA1, HIP1, HLA-A, HLA-DPB1, HLA-DRB4, HMGA2, HNRNPA3, HOXB8, HOXD1, HOXD10, HPF1, HPS5, HS3ST1, HSCB, HSDL2, HSF5, HSPA2, HTN3, HTR7, ICOSLG, IDS, IFT43, IGF1R, IGFBP1, IGLL5, IL17RA, IMP3, INHBA, INPP5A, INS, INTS4, IQSEC2, IRS4, ITFG1, ITGA2B, ITGB6, ITM2B, ITPK1, JADE1, JHY, KANSL1, KCNH2, KCNIP2, KCNJ9, KCNN2, KHDRBS3, KIAA1586, KIR2DS5, KLF1, KLF5, KLHDC10, KLK14, KLLN, KMO, KNOP1, KPNB1, KRT6A, KRT85, KRTAP1-1, KYAT1, LAMA4, LAMP2, LCN8, LDLRAD4, LEFTY1, LGR5, LIN37, LIN7C, LINS1, LKAAEAR1, LMBR1, LNPK, LOC100533997, LPAR1, LPCAT4, LRATD1, LRCH3, LRG1, LRIF1, LRPAP1, LRRC1, LRRC37B, LRRC49, LRRC63, LRRC73, LRTM2, LSM4, LST1, LUC7L, LUC7L3, LYN, MACROD1, MAD2L1, MAEA, MAGEB1, MAN2A2, MAP3K2, MAP3K3, MAPK3, MAPKAPK5, MBD3L1, MBNL3, MCL1, MCTP1, MCTP2, MDM2, MED21, MED28, MEGF6, MERTK, METTL17, MGARP, MGAT2, MIB1, MID1, MIEF2, MIER3, MIMS1, MINDY1, MIPEP, MLLT6, MMD2, MMP14, MOGAT2, MPC1, MPEG1, MRAP, MREG, MRGBP, MRPL23, MRPL32, MRPL33, MRPS12, MRPS25, MRTFA, MS4A1, MSANTD2, MSL3, MT1HL1, MTERF4, MTFR2, MUC3A, MUC6, MYB, MYCT1, MYLK3, MYO10, MYO15A, MYO15B, MYO18A, MYO5A, MYO7A, MYOZ2, MYSM1, N4BP2, N4BP2L1, NAA40, NAP1L1, NAP1L4, NAPSA, NAT1, NAT16, NBPF10, NBR1, NCAN, NCOR1, NCOR2, NDE1, NDUFAF4, NEBL, NECAB3, NETO1, NFATC2IP, NFKBIB, NIPAL1, NMB, NOTCH2, NPHS1, NPSR1, NPY5R, NR1H2, NR1I2, NR2E3, NR5A2, NRG3, NSMAF, NT5C1B, NTM, NUBPL, NUTM1, NXPH3, NXPH4, OGFOD2, OLFM1, OMD, ONECUT2, OPRK1, OPRL1, OR2B2, OR2F1, ORAI1, ORAI2, ORM1, OSBP2, OSBPL2, OSBPL6, OSER1, OTUD7A, P2RY12, P2RY14, PABPC1L, PABPC4, PALM2AKAP2, PALS1, PAPOLA, PARD6B, PARP15, PAX1, PAXBP1, PCDHGA4, PCLO, PCNX1, PCSK6, PCYT1B, PDCD11, PDE1A, PECAM1, PERM1, PFKL, PHF10, PHTF1, PHTF2, PI15, PIERCE1, PIGC, PIGG, PIGL, PIGZ, PIK3C2A, PIM2, PITPNA, PKD2L2, PKP4, PLAA, PLB1, PLCB1, PLEKHA1, PLIN5, PLPPR2, PLXNA2, PLXND1, PML, PNISR, PNMA2, PODN, POF1B, POLD4, POLR2E, POP4, POU2F2, PPARA, PPARGC1B, PPBP, PPDPFL, PPIA, PPP1R18, PPP1R35, PPP2R2C, PPP6R2, PRDM15, PRKAG2, PRKD2, PRLR, PRMT1, PROM2, PRPSAP1, PRR13, PRRC1, PRRC2C, PRRG1, PSEN2, PSG9, PSME4, PSPH, PTBP3, PTGIR, PTPN7, PTPN9, PTPRH, PTPRR, PTX3, PXMP4, PYCR2, PYROXD2, QRSL1, RAB11FIP1, RAB23, RAB35, RAB39B, RAB6B, RABGGTA, RABL2A, RAC2, RAD51D, RAP1GDS1, RASA4, RASEF, RB1CC1, RBBP4, RBKS, RBM17, RBM34, RBM5, RBMXL1, RCBTB1, RCOR3, RELCH, REPIN1, RGMB, RGS1, RGS10, RGS9, RHBDD1, RHEX, RHOBTB3, RHOJ, RHOT1, RIMKLA, RIOK3, RIPOR1, RMDN1, RNF170, RNF180, RNF207, RNF215, RNF31, RNPC3, RNPS1, RPGRIP1L, RPH3AL, RPN1, RPS23, RPS6, RPS7, RRAS2, RSBN1L, RSPO3, RSU1, RTEL1, RTN3, RUNX1, RYR2, S1PR1, SALL3, SAXO6, SAYSD1, SCAF11, SCARA3, SCN4A, SDK2, SEC61A2, SEMA3B, SEMA3F, SENP7, SERAC1, SERPINB1, SERPINE1, SFN, SFR1, SFTPC, SFXN1, SH3BP2, SHLD2, SHROOM1, SIK2, SIRPB1, SIRPB2, SIRT2, SIRT5, SLC12A1, SLC13A3, SLC17A9, SLC19A3, SLC1A4, SLC24A2, SLC25A16, SLC25A17, SLC25A18, SLC25A23, SLC25A37, SLC26A1, SLC2A6, SLC30A5, SLC39A5, SLC60A1, SLC66A3, SLC6A3, SLC8B1, SLC9A5, SLFN5, SLIT2, SMC4, SMC5, SMG5, SMOX, SMPD4, SMR3A, SNAP25, SNTB1, SNTG1, SNX6, SOCS6, SP7, SPAG11A, SPART, SPATA45, SPATA6L, SPINK13, SPINT1, SPRING1, SPRR2B, SPRYD3, SPTA1, SPTBN4, SRCAP, SRP19, SRRM3, SRSF3, SSH1, SSH3, SSR3, SSX1, SSX2, ST14, ST3GAL2, STAC, STARD3, STAT6, STING1, STK36, STMP1, STRN4, STT3B, STXBP4, SUB1, SUSD4, SYCE1, SYCP2, SYNGR1, SYPL1, TAF8, TAP2, TAS2R5, TAS2R8, TASL, TBX21, TCEA1, TCF12, TCF7, TCP11L2, TENM4, TGFB2, TGM6, TGOLN2, THRAP3, TLCD3B, TLE4, TLK1, TLN2, TLR8, TM4SF18, TM6SF2, TMC7, TMEM134, TMEM14C, TMEM170B, TMEM184A, TMEM212, TMEM243, TMEM33, TMEM37, TMSB15A, TMSB4X, TMT1A, TMUB1, TNFSF13B, TNFSF8, TNNI2, TNP1, TOP6BL, TOR1AIP2, TOR3A, TP53RK, TPCN2, TPI1, TPM4, TPP2, TRA2A, TRAM2, TRIM25, TRIM37, TRIM5, TRIM61, TRIM72, TRIOBP, TRNT1, TROAP, TRPC4, TRPM3, TRPS1, TSPAN7, TSSK2, TSSK3, TTC21A, TTN, TUBB8, TUBGCP3, TULP3, TWSG1, UBE2E1, UBE2F, UBE2R2, UBE2Z, UBE3D, UBE4B, UBLCP1, UBQLN3, UBTF, UBXN10, UEVLD, UFM1, UHRF1, UNC13C, UNC93B1, UPF3B, UQCRB, UROS, USP22, USP34, USP38, USP4, USP42, USP49, USP5, USP54, UTP20, VAC14, VASH2, VPS53, VWA3B, WAC, WDHD1, WDR11, WDR19, WDR26, WFDC8, WNT9B, WSCD1, WWP1, XAGE2, XPNPEP3, XRN1, YEATS4, YJU2B, YME1L1, YY1AP1, ZBED11, ZBED5, ZBTB11, ZBTB14, ZBTB18, ZBTB47, ZBTB49, ZC3H4, ZCCHC7, ZDHHC21, ZFAND6, ZFHX2, ZFP36L1, ZFYVE27, ZGRF1, ZMYM3, ZNF107, ZNF136, ZNF160, ZNF221, ZNF230, ZNF280A, ZNF284, ZNF335, ZNF337, ZNF33A, ZNF343, ZNF346, ZNF354B, ZNF385D, ZNF410, ZNF44, ZNF479, ZNF552, ZNF580, ZNF589, ZNF611, ZNF678, ZNF682, ZNF684, ZNF705G, ZNF707, ZNF717, ZNF74, ZNF77, ZNF793, ZNF808, ZNRF1
Column: pone.0107927.s005.xlsx-Table_3-Unnamed_1
Caption: samples. This second list contained 1120 probe sets, representing 982 unique Entrez Gene IDs (**Table S4**)  All probe sets found to be expressed in all four human-hamster hybrid samples using a relaxed detection p -value. (XLSX)  Click here for additional data file

Genes (906): A2ML1, ABCB9, ABCC4, ABCC6, ABL2, ABR, ACO2, ACOT9, ACSBG1, ACTL9, ADAM29, ADAMDEC1, ADAMTS8, ADAMTSL1, ADAT2, ADCY2, ADGRL2, ADGRV1, ADRA1A, AFDN, AFG2A, AGBL1, AGK, AGPAT4, AKAP3, AKT1S1, ALDH1L2, ALG8, ALPK3, ALX1, AMMECR1, ANAPC10, ANAPC5, ANGEL2, ANKRD28, ANKRD44, AP1S2, AP4B1, APBB1IP, APH1A, APOBEC3C, AQP6, ARFGEF2, ARFIP1, ARHGAP1, ARHGAP26, ARHGEF12, ARL8A, ARMC2, ARSB, ATCAY, ATG2B, ATP1A3, ATP1B4, ATP6V1E1, AURKAIP1, AVPR1A, BAG2, BANK1, BBS1, BHMT2, BICD1, BIN3, BIRC5, BMP1, BNIP2, BOLA3, C10orf71, C16orf78, C19orf44, C19orf47, C1orf52, C3orf70, C4orf33, C4orf46, C5orf24, CA11, CA5B, CABIN1, CALR, CAMKK1, CANX, CAP1, CARD11, CASKIN2, CASP6, CAST, CASZ1, CBL, CBLB, CBR4, CCDC14, CCDC198, CCDC32, CCDC57, CCDC69, CCDC88A, CCM2L, CCNB2, CCND1, CCNG2, CCNY, CCR9, CCRL2, CCT6B, CD22, CD44, CD47, CD6, CDC34, CDCP1, CDH3, CDHR1, CDK13, CDKAL1, CDY1, CEL, CEP250, CEP68, CEP89, CFAP221, CFAP251, CFAP43, CFAP61, CFAP97, CFLAR, CFTR, CHAC1, CHML, CHMP1B, CHMP5, CHRNA4, CIITA, CIMAP1A, CISD2, CKAP4, CKS1B, CLCN5, CLCNKA, CLCNKB, CLDN12, CLDN20, CLDN3, CLDN4, CMKLR2, CNOT1, CNOT7, CNPY3, CNRIP1, COL1A1, COL4A3, COL8A1, COLGALT1, COMMD7, CORT, CPM, CPQ, CPT1A, CPXM2, CRABP2, CRY2, CRYZL1, CSH1, CTSB, CTSO, CTXN3, CUL4A, CYB5B, CYBRD1, CYP1B1, CYP2B6, CYP2C9, CYP2U1, CYP39A1, CYP4F3, CYP4V2, DAB2IP, DARS1, DBT, DCAF8, DCBLD1, DCHS1, DCUN1D2, DDRGK1, DDX11, DDX50, DEF6, DENND10, DES, DHX40, DIP2C, DIPK1B, DLG5, DLX5, DMRTC2, DNAH1, DNAH3, DNAJC22, DNAJC6, DNAJC9, DNHD1, DPH3, DRC10, DRICH1, DROSHA, DSCAM, DSEL, DSG2, DSN1, DUS4L, DUSP19, DUSP4, DVL2, DYNC2I1, DYNLT3, DYSF, EBI3, ECEL1, ECPAS, EDARADD, EDN1, EEF1D, EEF2K, EEPD1, EFCAB6, EFHB, EIF2B5, EIF3F, EIF4E3, ELAVL4, ELL2, ELOVL3, ELOVL5, EME1, EML2, EML4, EMP1, EP400, EPB41L4B, EPHA7, EPOR, EPS8L1, EPYC, ERBB3, ESR2, EXOSC7, EXPH5, F11R, FAABTP, FADD, FAM120A, FAM131A, FAM216A, FAM43B, FAN1, FBN2, FBXL4, FBXO21, FBXO41, FBXW12, FCRL2, FDX1, FDX2, FFAR4, FGFR1, FHL2, FKBP14, FKTN, FLCN, FLI1, FLVCR2, FMO4, FNBP4, FNDC9, FOSL2, FOXS1, FPR3, FRMD4A, FRMD6, FST, FUT4, FUT7, GABBR2, GABRA5, GAL, GALNT1, GALNT15, GATA2, GATAD1, GCLC, GH1, GIMAP4, GIMAP8, GLIPR1L1, GLS, GMPR, GNA15, GNAQ, GNL3L, GNPTAB, GOLGA7, GOPC, GPAT2, GPC2, GPR161, GPT, GRIK5, GRIN3A, GSDMC, GSTA3, GSTCD, GTPBP6, GUCA1A, H3C6, HARS1, HAUS5, HAVCR2, HAX1, HCCS, HDDC2, HEBP2, HEG1, HELLS, HELZ, HFE, HHLA1, HIP1, HLA-A, HLA-DPB1, HLA-DRB4, HMGA2, HOXB8, HOXD1, HOXD10, HPF1, HPS5, HS3ST1, HSCB, HSDL2, HSF5, HSPA2, HTN3, HTR7, ICOSLG, IDS, IFT43, IGF1R, IGFBP1, IGLL5, IL17RA, IMP3, INHBA, INPP5A, INS, INTS4, IQSEC2, IRS4, ITFG1, ITGA2B, ITGB6, ITM2B, ITPK1, JADE1, JHY, KCNH2, KCNIP2, KCNJ9, KCNN2, KHDRBS3, KIAA1586, KIR2DS5, KLF1, KLF5, KLHDC10, KLK14, KLLN, KMO, KNOP1, KPNB1, KRT6A, KRT85, KYAT1, LAMA4, LAMP2, LCN8, LDLRAD4, LEFTY1, LGR5, LIN37, LIN7C, LINS1, LKAAEAR1, LMBR1, LNPK, LPAR1, LPCAT4, LRATD1, LRCH3, LRG1, LRIF1, LRPAP1, LRRC1, LRRC49, LRRC63, LRRC73, LRTM2, LSM4, LST1, LUC7L, LUC7L3, LYN, MACROD1, MAD2L1, MAEA, MAGEB1, MAN2A2, MAP3K2, MAP3K3, MAPK3, MBD3L1, MBNL3, MCL1, MCTP1, MCTP2, MDM2, MED21, MED28, MEGF6, MERTK, METTL17, MGARP, MGAT2, MIB1, MID1, MIEF2, MIER3, MIMS1, MINDY1, MIPEP, MLLT6, MMD2, MMP14, MOGAT2, MPC1, MPEG1, MRAP, MREG, MRGBP, MRPL23, MRPL32, MRPL33, MRPS12, MRPS25, MRTFA, MS4A1, MSANTD2, MSL3, MT1HL1, MTERF4, MTFR2, MUC6, MYB, MYCT1, MYLK3, MYO10, MYO15A, MYO15B, MYO5A, MYO7A, MYOZ2, MYSM1, N4BP2, N4BP2L1, NAA40, NAP1L1, NAP1L4, NAPSA, NAT1, NAT16, NBR1, NCAN, NCOR1, NDE1, NDUFAF4, NEBL, NECAB3, NETO1, NFATC2IP, NFKBIB, NIPAL1, NMB, NOTCH2, NPHS1, NPY5R, NR1H2, NR1I2, NR2E3, NR5A2, NRG3, NSMAF, NT5C1B, NUBPL, NUTM1, NXPH3, NXPH4, OGFOD2, OLFM1, OMD, ONECUT2, OPRK1, OPRL1, OR2B2, OR2F1, ORAI1, ORAI2, ORM1, OSBP2, OSBPL2, OSBPL6, OSER1, OTUD7A, P2RY12, P2RY14, PABPC1L, PABPC4, PALS1, PAPOLA, PARD6B, PARP15, PAX1, PCDHGA4, PCLO, PCNX1, PCSK6, PCYT1B, PDCD11, PDE1A, PECAM1, PERM1, PFKL, PHF10, PHTF1, PHTF2, PI15, PIERCE1, PIGG, PIGL, PIGZ, PIK3C2A, PIM2, PITPNA, PKD2L2, PKP4, PLAA, PLB1, PLCB1, PLEKHA1, PLIN5, PLPPR2, PLXNA2, PLXND1, PML, PNISR, PNMA2, PODN, POF1B, POLD4, POLR2E, POP4, POU2F2, PPARA, PPARGC1B, PPBP, PPDPFL, PPIA, PPP1R18, PPP1R35, PPP2R2C, PPP6R2, PRDM15, PRKAG2, PRKD2, PRLR, PRMT1, PROM2, PRPSAP1, PRR13, PRRC1, PRRC2C, PRRG1, PSEN2, PSG9, PSME4, PSPH, PTBP3, PTGIR, PTPN7, PTPN9, PTPRH, PTPRR, PTX3, PXMP4, PYCR2, PYROXD2, QRSL1, RAB11FIP1, RAB23, RAB35, RAB39B, RAB6B, RABGGTA, RAC2, RAD51D, RAP1GDS1, RASEF, RB1CC1, RBBP4, RBKS, RBM17, RBM34, RBM5, RBMXL1, RCBTB1, RCOR3, RELCH, REPIN1, RGMB, RGS1, RGS10, RGS9, RHBDD1, RHOBTB3, RHOJ, RHOT1, RIMKLA, RIOK3, RIPOR1, RMDN1, RNF170, RNF180, RNF207, RNF215, RNF31, RNPC3, RNPS1, RPGRIP1L, RPH3AL, RPN1, RPS23, RPS6, RPS7, RRAS2, RSPO3, RSU1, RTEL1, RTN3, RYR2, S1PR1, SALL3, SAXO6, SAYSD1, SCAF11, SCARA3, SCN4A, SDK2, SEC61A2, SEMA3B, SEMA3F, SENP7, SERAC1, SERPINB1, SERPINE1, SFN, SFR1, SFTPC, SFXN1, SH3BP2, SHLD2, SHROOM1, SIK2, SIRPB1, SIRPB2, SIRT2, SIRT5, SLC12A1, SLC13A3, SLC17A9, SLC19A3, SLC1A4, SLC24A2, SLC25A16, SLC25A17, SLC25A18, SLC25A23, SLC25A37, SLC26A1, SLC2A6, SLC30A5, SLC39A5, SLC60A1, SLC66A3, SLC6A3, SLC8B1, SLC9A5, SLFN5, SLIT2, SMC4, SMC5, SMG5, SMOX, SMR3A, SNAP25, SNTB1, SNTG1, SNX6, SOCS6, SP7, SPART, SPATA45, SPATA6L, SPINK13, SPINT1, SPRING1, SPRR2B, SPRYD3, SPTA1, SPTBN4, SRCAP, SRP19, SRRM3, SRSF3, SSH1, SSH3, SSR3, ST14, ST3GAL2, STAC, STARD3, STAT6, STING1, STK36, STRN4, STT3B, STXBP4, SUB1, SUSD4, SYCE1, SYCP2, SYNGR1, SYPL1, TAF8, TAP2, TAS2R5, TAS2R8, TASL, TBX21, TCEA1, TCF12, TCF7, TCP11L2, TENM4, TGFB2, TGM6, TGOLN2, THRAP3, TLCD3B, TLE4, TLK1, TLN2, TM4SF18, TM6SF2, TMC7, TMEM134, TMEM14C, TMEM170B, TMEM184A, TMEM212, TMEM243, TMEM33, TMEM37, TMT1A, TMUB1, TNFSF13B, TNFSF8, TNNI2, TNP1, TOP6BL, TOR1AIP2, TOR3A, TP53RK, TPCN2, TPI1, TPM4, TPP2, TRA2A, TRAM2, TRIM25, TRIM37, TRIM5, TRIM61, TRIM72, TRIOBP, TRNT1, TROAP, TRPC4, TRPM3, TRPS1, TSPAN7, TSSK2, TSSK3, TTC21A, TTN, TUBGCP3, TULP3, TWSG1, UBE2E1, UBE2F, UBE2R2, UBE2Z, UBE3D, UBE4B, UBLCP1, UBQLN3, UBTF, UBXN10, UEVLD, UFM1, UHRF1, UNC13C, UNC93B1, UPF3B, UQCRB, UROS, USP22, USP34, USP38, USP4, USP42, USP49, USP5, USP54, UTP20, VAC14, VASH2, VPS53, VWA3B, WAC, WDHD1, WDR11, WDR19, WDR26, WFDC8, WNT9B, WWP1, XPNPEP3, XRN1, YEATS4, YJU2B, YME1L1, YY1AP1, ZBED11, ZBED5, ZBTB11, ZBTB14, ZBTB18, ZBTB47, ZBTB49, ZC3H4, ZCCHC7, ZDHHC21, ZFAND6, ZFHX2, ZFP36L1, ZFYVE27, ZGRF1, ZMYM3, ZNF107, ZNF136, ZNF160, ZNF221, ZNF230, ZNF280A, ZNF284, ZNF335, ZNF337, ZNF33A, ZNF343, ZNF346, ZNF354B, ZNF385D, ZNF410, ZNF44, ZNF552, ZNF580, ZNF589, ZNF611, ZNF678, ZNF682, ZNF684, ZNF705G, ZNF707, ZNF74, ZNF77, ZNF793, ZNF808, ZNRF1
Column: pone.0107927.s005.xlsx-Table_3-Unnamed_3

Genes (764): A2ML1, ABCB9, ABCC4, ABCC6, ABL2, ABR, ACO2, ACOT9, ACSBG1, ADAM29, ADAMDEC1, ADAMTSL1, ADAT2, ADCY2, ADGRL2, ADGRV1, ADRA1A, AFDN, AGPAT4, AKAP3, AKT1S1, ALDH1L2, ALG8, ALPK3, ALX1, AMMECR1, ANAPC5, ANGEL2, ANKRD28, ANKRD44, AP3S2, APBB1IP, APH1A, APOBEC3C, AQP6, ARFGEF2, ARFIP1, ARHGAP1, ARHGAP26, ARHGEF12, ARL8A, ARMC2, ARSB, ATCAY, ATG2B, ATP1A3, ATP1B4, ATP6V1E1, AURKAIP1, BAG2, BANK1, BHMT2, BICD1, BIN3, BIRC5, BNIP2, BOLA3, C10orf71, C16orf78, C19orf44, C19orf47, C1orf52, C3orf70, C4orf33, C4orf46, C5orf24, CA11, CA5B, CABIN1, CAMKK1, CANX, CAP1, CARD11, CASKIN2, CAST, CASZ1, CBL, CBLB, CBR4, CCDC14, CCDC198, CCDC57, CCDC69, CCDC88A, CCND1, CCNG2, CCNY, CCR9, CCRL2, CCT6B, CD22, CD47, CD6, CDC34, CDCP1, CDH3, CDHR1, CDKAL1, CEL, CEP250, CEP68, CEP89, CERCAM, CFAP221, CFAP251, CFAP43, CFAP61, CFAP91, CFAP97, CFLAR, CFTR, CHAC1, CHML, CHMP1B, CHMP5, CHRNA4, CIITA, CIMAP1A, CISD2, CIT, CKAP4, CKS1B, CLCN5, CLCNKA, CLCNKB, CLDN12, CLDN20, CMKLR2, CNOT1, CNOT7, CNRIP1, COL4A3, COL8A1, COLGALT1, COMMD7, CPQ, CPT1A, CPXM2, CRABP2, CRY2, CRYZL1, CSH1, CTSB, CTXN3, CYB5B, CYBRD1, CYP1B1, CYP39A1, CYP4F3, DAB2IP, DARS1, DCAF8, DCBLD1, DCHS1, DCUN1D2, DDRGK1, DDX11, DEF6, DES, DHX40, DIP2C, DLG5, DLX5, DMRTC2, DNAH1, DNAH3, DNAJC22, DNAJC6, DNAJC9, DNHD1, DPH3, DRC10, DROSHA, DSCAM, DSG2, DSN1, DUS4L, DUSP19, DUSP4, DVL2, DYNLT3, DYSF, EBI3, ECEL1, ECPAS, EDARADD, EEF1D, EEF2K, EFCAB6, EIF2B5, EIF3F, EIF4E3, ELAVL4, ELL2, ELOVL3, ELOVL5, EME1, EML4, EMP1, EP400, EPB41L4B, EPHA7, EPOR, EPYC, ERBB3, ESR2, EXOSC7, EXPH5, F11R, FAABTP, FADD, FADS1, FAM131A, FAM216A, FAM43B, FAN1, FBN2, FBXL4, FBXO21, FBXO41, FCRL2, FDX1, FFAR4, FGFR1, FHL2, FKBP14, FKTN, FLCN, FLI1, FLVCR2, FMO4, FNBP4, FNDC9, FOSL2, FOXS1, FPR3, FRMD6, FST, FUT4, FUT7, GABBR2, GABRA5, GALNT1, GATA2, GCLC, GH1, GIMAP4, GIMAP8, GLIPR1L1, GLS, GMPR, GNA15, GNPTAB, GOLGA7, GOPC, GPAT2, GPC2, GPT, GRIK5, GRIN3A, GSDMC, GSTA3, GSTCD, GTPBP6, H2BC4, HARS1, HAVCR2, HAX1, HCCS, HDDC2, HEG1, HELLS, HELZ, HFE, HHLA1, HMGA2, HNRNPA3, HOXB8, HOXD1, HOXD10, HPF1, HPS5, HS3ST1, HSCB, HSDL2, HSF5, HSPA2, HTN3, HTR7, ICOSLG, IDS, IFT43, IGF1R, IL17RA, IMP3, INHBA, INPP5A, INS, INTS4, IQSEC2, IRS4, ITGB6, ITM2B, ITPK1, JADE1, JHY, KCNH2, KCNIP2, KCNJ9, KCNN2, KHDRBS3, KIAA1586, KLF1, KLF5, KLHDC10, KLK14, KMO, KNOP1, KPNB1, KRT85, LAMA4, LAMP2, LCN8, LDLRAD4, LEFTY1, LGR5, LIN7C, LINS1, LKAAEAR1, LMBR1, LNPK, LPAR1, LPCAT4, LRATD1, LRCH3, LRG1, LRIF1, LRPAP1, LRRC1, LRRC49, LRRC63, LRRC73, LRTM2, LUC7L, LUC7L3, LYN, MACROD1, MAD2L1, MAGEB1, MAN2A2, MAP3K2, MAPK3, MBD3L1, MBNL3, MDM2, MED21, MED28, MERTK, METTL17, MGARP, MGAT2, MIB1, MID1, MIEF2, MIER3, MIMS1, MMD2, MMP14, MOGAT2, MPC1, MPEG1, MRAP, MREG, MRGBP, MRPL23, MRPL32, MRPL33, MRPS25, MRTFA, MS4A1, MSANTD2, MSL3, MTERF4, MTFR2, MYB, MYCT1, MYO15A, MYOZ2, MYSM1, N4BP2, N4BP2L1, NAA40, NAP1L1, NAP1L4, NAPSA, NAT1, NAT16, NBR1, NCAN, NDE1, NDUFAF4, NEBL, NECAB3, NETO1, NFATC2IP, NFKBIB, NIPAL1, NMB, NOTCH2, NPHS1, NPY5R, NR1I2, NR5A2, NRG3, NSMAF, NT5C1B, NTM, NUBPL, NUTM1, NXPH3, NXPH4, OLFM1, OMD, ONECUT2, OPRK1, OPRL1, OR2B2, OR2F1, ORAI2, ORM1, OSBP2, OSBPL2, OSBPL6, OTUD7A, P2RY12, P2RY14, PABPC1L, PABPC4, PALS1, PAPOLA, PARD6B, PARP15, PAX1, PCDHGA4, PCLO, PCNX1, PCYT1B, PDCD11, PDE1A, PECAM1, PERM1, PFKL, PHF10, PHF24, PHTF1, PHTF2, PI15, PIERCE1, PIGG, PIGZ, PITPNA, PKD2L2, PKP4, PLAA, PLCB1, PLEKHA1, PLPPR2, PLXNA2, PLXND1, PNISR, PNMA2, PODN, POF1B, POP4, POU2F2, PPARA, PPARGC1B, PPBP, PPDPFL, PPP1R35, PPP2R2C, PRDM15, PRKAG2, PRLR, PRMT1, PROM2, PRPSAP1, PRR13, PRRC1, PRRC2C, PRRG1, PSEN2, PSG9, PSME4, PTBP3, PTGIR, PTPN7, PTPN9, PTPRH, PTPRR, PTX3, PXMP4, QRSL1, RAB11FIP1, RAB23, RAB35, RAB39B, RAB6B, RABGGTA, RAC2, RAD51D, RAP1GDS1, RASA4, RASEF, RB1CC1, RBBP4, RBKS, RBM17, RBM34, RBM5, RBMXL1, RCBTB1, RCOR3, RELCH, RGMB, RGS1, RGS10, RGS9, RHBDD1, RHOBTB3, RHOJ, RHOT1, RIOK3, RIPOR1, RMDN1, RNF170, RNF180, RNF215, RNPC3, RNPS1, RPGRIP1L, RPN1, RPS23, RPS6, RSPO3, RSU1, RTN3, RUNX1, RYR2, SARS1, SARS2, SAXO6, SAYSD1, SCAF11, SCARA3, SCN4A, SDK2, SEC61A2, SEMA3F, SERPINB1, SFN, SFR1, SFTPC, SFXN1, SH3BP2, SHLD2, SHROOM1, SIK2, SIRPB2, SIRT2, SLC12A1, SLC13A3, SLC17A9, SLC19A3, SLC1A4, SLC25A17, SLC25A18, SLC25A23, SLC25A37, SLC26A1, SLC30A5, SLC39A5, SLC60A1, SLC66A3, SLC6A3, SLC8B1, SLFN5, SLIT2, SMC4, SMC5, SMG5, SMOX, SMR3A, SNAP25, SNTB1, SNTG1, SNX6, SOCS6, SP7, SPART, SPATA45, SPATA6L, SPINK13, SPINT1, SPRING1, SPRR2B, SPRYD3, SPTA1, SPTBN4, SRCAP, SRP19, SRSF3, SSH1, SSH3, SSR3, ST3GAL2, STAC, STARD3, STAT6, STING1, STK36, STMP1, STRN4, STT3B, STXBP4, SUB1, SUSD4, SYCE1, SYCP2, SYNGR1, SYPL1, TAF8, TAS2R5, TBX21, TCF7, TCP11L2, TENM4, TGFB2, TGM6, TGOLN2, TLCD3B, TLE4, TLK1, TLN2, TM4SF18, TM6SF2, TMEM134, TMEM14C, TMEM170B, TMEM184A, TMEM212, TMEM243, TMEM33, TMEM37, TMSB15B, TMT1A, TMUB1, TNFSF13B, TNFSF8, TNNI2, TNP1, TOP6BL, TOR1AIP2, TOR3A, TP53RK, TPCN2, TPM4, TPP2, TRA2A, TRAM2, TRIM25, TRIM37, TRIM5, TRIOBP, TRNT1, TROAP, TRPC4, TRPM3, TRPS1, TSSK2, TSSK3, TTC21A, TTN, TUBGCP3, TULP3, TWSG1, UBE2F, UBE2R2, UBE2Z, UBE3D, UBE4B, UBLCP1, UBQLN3, UBTF, UBXN10, UEVLD, UFM1, UNC13C, UPF3B, UQCRB, UROS, USP22, USP34, USP38, USP4, USP42, USP49, USP5, USP54, UTP20, VAC14, VASH2, VPS53, VWA3B, WDHD1, WDR11, WDR19, WDR26, WFDC8, WNT9B, WSCD1, WWC2, WWP1, XRN1, YEATS4, YJU2B, YY1AP1, ZBED11, ZBED5, ZBTB11, ZBTB14, ZBTB18, ZBTB47, ZBTB49, ZC3H4, ZCCHC7, ZDHHC21, ZFHX2, ZFP36L1, ZFYVE27, ZMYM3, ZNF107, ZNF136, ZNF160, ZNF221, ZNF280A, ZNF335, ZNF337, ZNF33A, ZNF343, ZNF354B, ZNF552, ZNF580, ZNF589, ZNF611, ZNF678, ZNF682, ZNF684, ZNF705G, ZNF717, ZNF74, ZNF77, ZNF793, ZNRF1
Column: pone.0107927.s005.xlsx-Table_3-Unnamed_6

Paper: PMC4178054 (part 1 of 2)
